Gene lists read by software from the paper's tables and supplementary files (Rummagene). Names were converted to human gene symbols, whatever the organism studied; row order is not kept.

Genes (199): ABCC3 ACACB ADAM12 ADAMTS17 ADGRG1 AGO2 AHI1 AMPH ANKRD16 AP3D1 ASH2L ASPNAT ATXN1 BAIAP2 BCL7A BRSK2 C1QC CALML3 CCDC180 CCDC33 CCDC86 CCDC9B CCNG2 CCNO CDH16 CDH23 CDH4 CEP70 CHRNB4 CHST8 CLMP CNTNAP1 COL22A1 COL27A1 COL6A5 COQ8B CREB3L1 CRYAA CSDE1 CSMD2 CXXC5 CYB561 CYS1 DAB2IP DHRS13 DNASE2 EDAR EDIL3 EHD3 EHHADH ELOVL4 EN1 EPHB1 FAM117A FAM178B FAM3D FBXO15 FBXW8 FGL2 FLNB FNDC1 FSCN2 FSTL4 GARNL3 GDPD5 GLIS2 GMDS GOLT1A GOSR2 GRAMD4 GRID1 GSC2 GSE1 H6PD HECTD3 HERC6 HHAT HIVEP3 HOPX HRH2 ICA1 IGSF21 INPP5A IQSEC1 KIZ L1CAM LCLAT1 LMTK1 LMX1B LZTS3 MAD1L1 MAP3K5 MEGF11 MOCS3 MOK MRPS22 MYO10 MYO15B NAA60 NACC2 NCAM1 NDUFS7 NEDD9 NGEF NIBAN3 NKAIN4 NKX2-5 NTN1 NUDT22 NUDT4B OBSCN OCA2 OSM OTOR PARD3 PCDH1 PDLIM2 PFDN6 PIEZO2 PIP4K2A PLCH2 PLEKHG6 PLOD3 PLXDC1 POLE PPIE PRDM8 PRKCE PRKCZ PRNP PRR5 PRRX2 PRSS48 PSKH1 PXMP2 RAB11FIP3 RAB15 RABL6 RAI14 RBBP8NL RCC1 REEP6 RFLNA RPH3AL RPLP0 RYK SCFD2 SEC14L2 SHISA7 SIL1 SIRT7 SLC12A8 SLC24A4 SLC5A10 SLC9A3 SMG1 SMG6 SMOC1 SNAPC4 SNRNP40 SOCS3 SORCS3 SRRM3 SS18L1 SSBP4 STIM1 STK32C STK35 SYNDIG1 TAF4 TCERG1L TCF20 TDRD9 TLR5 TLX3 TMEM164 TMEM33 TMEM39B TMX4 TOB2 TP53INP1 TSPAN9 USHBP1 USP40 VGF VIPR2 VPS33B VSX2 ZDHHC13 ZNF316 ZNF385C ZNF423 ZNF512B ZNF516 ZNF544 ZNF668 ZNF707 ZNF775 ZYX
Column: 41591_2024_3466_MOESM3_ESM.xlsx-SI_Table_4_Human_OT-Unnamed_6

Paper: PMC12003183
